Paper: PMC12537385
Gene lists read by software from the paper's tables and supplementary files (Rummagene). Names were converted to human gene symbols, whatever the organism studied; row order is not kept.

Column: fonc-15-1677471.nxml-Table_1-Main_aberrant_target_molecule_pathway_indication
Genes (7): ALK, BRAF, EGFR, KRAS, MET, RET, ROS1

Column: fonc-15-1677471.nxml-Table_2-Pathway_affected
Genes (5): ALK, EGFR, KRAS, MET, ROS1
